Paper: PMC9911733
Source: Rummagene, which extracts columns of genes from supplementary tables. Genes are given as human symbols even where the study used another organism, and not in the table's order.

Column: 41467_2023_36430_MOESM3_ESM.xlsx-Fig_8a-d-Fig_8a
Genes (5): CCR2, CSF1R, CX3CR1, CXCR2, CXCR3
